Gene lists read by software from the paper's tables and supplementary files (Rummagene). Names were converted to human gene symbols, whatever the organism studied; row order is not kept.

Genes (15): CXCR4, CXCR3, CXCR2, ACKR4, CCR4, CCR3, CCR2, CCR6, CCR10, CCR7, CXCR6, CCR8, CCR5, CCR9, CXCR5
Column: ijms-22-09804.nxml--Chemokine_Family
Caption: protein structure, namely the C, the CC, the CXC and the CX3C chemokines [2] (**Table 1**)  Canonical chemokine receptors and their ligands, grouped by familyCCCCR2CCR3CCR4CCR5CCR6CCR7CCR8CCR9CCR10CCR11CXCCXCR2CXCR3CXCR4CXCR5CXCR6CCX3C

Paper: PMC8464715
